Paper: PMC6056641
Gene lists read by software from the paper's tables and supplementary files (Rummagene). Names were converted to human gene symbols, whatever the organism studied; row order is not kept.

Column: Table_1.DOCX-0-Gene
Caption: Flex Real-Time PCR System (Thermo Fisher Scientific Inc, Waltham, MA, United States) (Supplementary Table **S1**)  Click here for additional data file
Genes (17): ABCA1 ADIPOQ ADORA1 ADRB3 CYP2C8 KCNQ1 LEP LPIN1 LPL PLIN1 PPARG PPARGC1A PTPRD RETN SLC30A8 TNF UCP2
